Paper: PMC7726543
Gene lists read by software from the paper's tables and supplementary files (Rummagene). Names were converted to human gene symbols, whatever the organism studied; row order is not kept.

Column: ns-JN-RM-1634-20-s04.xlsx-Fig_5-7-Unnamed_9
Genes (71): CLOCK TEF TEAD1 POU5F1B HLF POU3F3 MEF2A JUN TBX4 NR3C2 NEUROD1 HSF4 MEF2C POU3F1 TBX1 HSF1 EOMES POU2F2 HLTF CEBPB TBX2 CEBPE MEF2D OLIG1 CEBPD NEUROG2 USF1 ZBTB18 FIGLA TBX5 TCF4 DBP NFIL3 TBX21 NEUROD2 OLIG2 POU3F2 TBX15 MEIS3 MGA TCF3 TBP NFIX POU5F1 NFIA MEF2B DMRT3 TFEB TFEC POU2F1 TEAD2 TWIST1 BHLHE22 NFIC TGIF2 HSF2 NR3C1 TBX20 TBR1 CEBPG TFE3 TFAP4 MSC MEIS1 POU3F4 MYF6 TEAD3 OLIG3 SOX13 CEBPA TEAD4

Column: ns-JN-RM-1634-20-s04.xlsx-Fig_5-7-Unnamed_13
Genes (97): POU2F2 OLIG1 OLIG3 NKX3-2 POU4F1 GSX2 HNF1A BHLHE23 SOX9 NEUROD2 FOXL1 POU2F1 HOXD13 OLIG2 NKX6-1 HOXA10 VAX1 NFATC2 POU3F1 HOXD11 GSX1 POU3F2 POU5F1B POU5F1 FOS SHOX MIXL1 NEUROG2 HOXA5 PBX1 DMRT3 FOXD2 FOXO4 HOXC10 FOXB1 JDP2 NFAT5 PRRX1 GATA5 POU1F1 FOXP3 POU4F3 PHOX2A PRDM1 TEAD3 IRF1 ZNF384 HOXA13 NFATC1 JUND RAX NOTO TEAD4 FOXC2 HOXB2 GATA2 GATA3 VAX2 FOXH1 NKX6-2 MEOX2 MEF2A MEF2C SRY MNX1 GATA6 RAX2 POU3F3 ISL2 TEAD1 LIN54 LMX1A TBP LHX9 FOSL1 UNCX ZNF24 BHLHE22 DLX6 FOXC1 CDX1 HOXB13 VSX1 ALX3 HNF1B JUNB DUXA LMX1B ESX1 POU3F4 HLTF NFATC3 CDX2 OTX2 DUX4 VDR PROP1

Column: ns-JN-RM-1634-20-s04.xlsx-Fig_5-7-Unnamed_17
Genes (50): ZNF410 ETS1 ERF ELK4 EGR2 ELF4 ERG CENPB SP8 TFAP2B YY1 ZNF740 EGR3 HINFP SP1 ELF1 MZF1 SP4 SP3 NR3C2 KLF14 HIF1A EGR4 KLF16 SPDEF ZIC4 TFAP2A HEY1 ETV5 GLI2 E2F4 NR3C1 ZIC3 ZBTB7A NRF1 ELK1 E2F6 ETV1 FLI1 YY2 KLF5 ETV4 SP2 ETV3 TFAP2C ZBTB33 TFDP1 ELK3 FEV ETV6

Column: ns-JN-RM-1634-20-s04.xlsx-Fig_5-7-Unnamed_25
Genes (78): BACH2 BARX1 TBX1 ESX1 MSX2 LHX9 CEBPB MEOX1 JUNB CEBPE MEIS1 MNX1 MEOX2 DBP LBX2 SHOX EVX2 JUND NFIL3 PDX1 CEBPA CEBPD NKX6-2 FOSL1 FOS HOXA2 EMX1 HSF4 NOTO PRRX1 HSF2 MEIS3 FIGLA MEIS2 TBX20 LMX1B CEBPG VAX2 LMX1A GSX1 PBX3 HESX1 UNCX NR3C1 ZNF740 TBX5 VSX1 DLX6 EMX2 GSX2 RAX2 FOSL2 LBX1 NFIA TEF RORC VAX1 PHOX2A NR3C2 HLF RAX MAFF HOXB3 EVX1 HOXB2 MSX1 HSF1 MIXL1 EN1 ALX3 VSX2 DMRT3 PBX2 ISX LHX2 JDP2 NFE2 GBX2

Column: ns-JN-RM-1634-20-s04.xlsx-Fig_5-7-Unnamed_29
Genes (138): RAX EVX2 TBX1 HOXA5 PAX7 MSX2 EVX1 TBX20 RAX2 MEIS3 DUX4 GSX1 GATA5 HOXA10 HESX1 LEF1 POU5F1B MEF2C LMX1A HOXD11 FOXC2 FOXC1 HOXC10 SRY RORA ZNF24 NFAT5 TCF7L2 POU3F4 UNCX PDX1 NOTO LMX1B GATA2 LIN54 CDX2 PAX3 FOXB1 SOX15 BARHL2 FOXD2 LBX2 ZNF384 ONECUT2 TBP PHOX2A NKX6-2 PROP1 MEIS1 CDX1 HOXD13 FOXH1 PBX2 MSX1 PBX1 HLTF HOXB13 POU2F1 TBX2 HOXB2 MEF2B ONECUT1 GSC2 OTX2 GATA6 EMX2 VDR ESX1 HOXA13 POU1F1 DLX6 TBX21 ISX POU4F1 POU5F1 NFATC2 LBX1 MEF2A POU3F1 POU2F2 SOX13 BARX1 ISL2 LHX2 VAX2 TEAD3 POU3F3 TBR1 GBX2 POU6F2 NKX6-1 BSX HOXA2 TEAD4 DUXA NKX3-2 VSX1 MEIS2 MEF2D HNF1A CUX1 SOX9 SIX1 NFATC3 GBX1 CUX2 SPIC MNX1 LHX9 PAX4 POU3F2 MIXL1 RORB POU4F2 HNF1B TEAD1 HMBOX1 ONECUT3 SHOX GATA3 EMX1 JUN EN1 POU6F1 MEOX2 HOXB3 PRDM1 ALX3 RORC NFATC1 VSX2 POU4F3 GSX2 IRF1 MEOX1 PRRX1 DMRT3 VAX1

Column: ns-JN-RM-1634-20-s04.xlsx-Fig_5-7-Unnamed_33
Genes (59): HINFP USF2 ELF4 MLX SP2 BHLHE41 TFAP2A HIF1A TFDP1 YY2 YY1 ELK3 KLF14 ERG E2F6 ZBTB7C SP3 MNT MAX ETV1 ELF3 TFAP2B E2F4 EGR2 TFE3 ETV5 BHLHE40 ZBTB33 MZF1 KLF13 ELF5 KLF16 ETS1 NRF1 ERF EGR3 FLI1 SP1 SPDEF ELK1 PLAG1 PAX5 EHF FEV ZBTB7A SP4 ZNF740 ETV2 ETV4 EGR4 ETV6 HEY1 ELK4 KLF5 TFAP2C MLXIPL ELF1 ETV3 SP8

Column: ns-JN-RM-1634-20-s04.xlsx-Fig_5-7-Unnamed_37
Genes (16): TFAP2A MZF1 ZNF263 E2F6 TFAP2B KLF5 E2F4 TFDP1 NHLH1 HINFP NRF1 SP1 TFAP2C EGR4 SP2 SP3

Column: ns-JN-RM-1634-20-s04.xlsx-Fig_5-7-Unnamed_41
Genes (20): MZF1 TWIST1 FOS KLF16 JUND NR4A2 NR3C1 THAP1 NFIC ESR2 NR3C2 FOSL2 HNF4G ZNF740 TFAP4 JUNB FOSL1 HIC2 NEUROD1 NFIX

Column: ns-JN-RM-1634-20-s04.xlsx-Fig_5-7-Unnamed_45
Genes (103): RAX GATA5 JUN EN2 LMX1B HOXD13 ONECUT3 FOXA1 MSX2 FOXP3 POU6F2 DUXA SOX10 PROP1 HOXB2 MEIS1 VAX2 POU4F3 SRY PRRX1 DUX4 FOXO4 ISX SOX9 NKX6-2 TCF7L2 ESX1 POU5F1B PDX1 FOXC1 MSX1 MEOX1 EN1 HESX1 ZNF24 SOX21 NFATC2 NKX6-1 HOXA10 CDX1 BSX SOX13 DMRT3 MEOX2 LIN54 HOXB3 VSX2 FOXG1 FOXK2 POU2F1 SHOX FOXK1 ONECUT1 NFATC3 LMX1A DLX6 FOXO6 GATA2 ALX3 POU3F2 LBX1 BARHL2 POU6F1 LHX9 HLTF HOXA5 LHX2 FOXP2 BARX1 FOXB1 POU3F3 SOX15 HOXA2 VAX1 POU5F1 POU3F1 EVX1 MIXL1 FOXC2 FOXD2 HOXB13 RAX2 GATA3 LBX2 CDX2 GSX2 GSX1 EVX2 POU4F1 NFAT5 NOTO VSX1 NR1H4 PHOX2A FOXH1 GBX2 ONECUT2 MNX1 FOXF2 EMX1 UNCX HOXA13 FOXL1

Column: ns-JN-RM-1634-20-s02.xlsx-Fig_3-5-Unnamed_1
Genes (83): ERG ELF4 ZBTB7C ZBTB7A HINFP TFAP2B SP1 FIGLA KLF16 NRF1 NR2F2 EVX1 KLF14 ESR2 NFYA GLIS2 ZIC4 ELK3 TCF4 SPDEF ZNF263 EGR4 PPARG ZIC3 RORC E2F6 CTCFL ETV1 PAX5 TCF3 NR4A2 RORB EGR2 MZF1 ID4 HIF1A RORA NFKB2 KLF5 ZEB1 FEV EVX2 ESRRB ETV5 ASCL1 ETV4 SP2 TFDP1 SP4 PLAG1 HOXA2 TFEC ELF1 HEY1 TFAP2C ELK1 SP8 HES7 E2F1 THAP1 NFYB CTCF ELK4 USF2 MYCN EGR3 MXI1 NRL HEY2 TFAP2A INSM1 E2F4 TFAP4 CREB1 NR4A1 ZBTB33 ETV6 ZNF740 SP3 NR2F1 NHLH1 NR2C2 MYC

Column: ns-JN-RM-1634-20-s02.xlsx-Fig_3-5-Unnamed_5
Genes (89): FOXG1 NFIA POU5F1B MGA NEUROD2 FOXP2 FOXK1 TBR1 FOXP3 CDX1 NFATC1 BHLHE23 CEBPG HLTF FOXO4 SOX13 HOXC10 RFX4 FOXC1 RFX3 OLIG1 TBX1 FOXO6 FOXC2 NFAT5 HOXD11 TBX20 OLIG2 ZNF384 RFX2 GATA6 GATA5 NFATC3 OLIG3 BHLHE22 GRHL2 FOXP1 DMRT3 STAT1 SCRT1 FOXB1 CEBPA LBX1 LMX1B PHOX2A HOXB13 FOXA1 TEAD3 SOX10 TBX21 BARHL2 NEUROD1 LIN54 RFX5 GATA2 FOXK2 TCF7L2 NEUROG2 FOXI1 TEAD4 FOXD2 HOXA5 TEAD1 ISL2 POU5F1 NFATC2 MEIS1 CDX2 MNX1 SOX9 IRF1 TBX2 NKX6-2 TBX4 POU4F3 PRDM1 SRY STAT3 HOXA10 HOXC13 POU4F1 HOXD13 HOXA13 SOX15 GATA3 NKX3-2 MYB EOMES FOXL1

Column: ns-JN-RM-1634-20-s02.xlsx-Fig_3-5-Unnamed_9
Genes (168): NR4A1 GMEB2 HES7 FOXD1 SP4 NR2F2 SREBF2 HEY1 NFYA SPDEF RUNX3 ETV3 CTCF ESR2 TCF4 MXI1 ELF4 USF2 FOXP1 ETV4 FLI1 NFIC RELA EGR2 EVX2 ETS1 MZF1 NHLH1 EGR1 MYF6 PAX1 TFAP2A NEUROD2 FOXP2 MITF TFAP2B RBPJ CREB3L1 TFEB ZIC3 SP1 ESR1 RREB1 ELF5 ELK3 CLOCK NKX2-3 SP8 ZBTB18 MLXIPL MAX ZIC4 PAX5 EGR4 BATF3 RUNX1 NFKB2 TCF3 MYC FOXL1 FOXO4 ZEB1 TFE3 EHF KLF5 ZNF354C NFYB CREB3 RFX5 TFDP1 YY1 HINFP NFIA E2F6 ZNF263 NRL SP3 BHLHE41 MAFK HIC2 FOXO3 INSM1 ZBTB7A PLAG1 EBF1 MYCN PPARG PAX9 NRF1 NR2F1 EN2 SP2 CENPB FOXK2 ASCL1 USF1 ESRRB NR4A2 MNT FOXP3 CREB1 HNF4G FIGLA GCM1 NEUROD1 GLI2 ZBTB7C BHLHE40 FEV ELF1 ZBTB7B ELK1 FOXK1 RELB KLF13 ERF TFAP2C ELK4 SREBF1 NR2C2 REST ETV2 RFX2 NKX2-8 NR1H4 EGR3 HIF1A MSC FOXD2 YY2 THAP1 MTF1 FOXO6 HEY2 MLX REL KLF4 HOXA2 ETV5 ETV1 ERG XBP1 ZBTB33 HES5 ATF7 EMX2 RORA ZIC1 NFIX FOXI1 E2F4 TWIST1 ETV6 GLIS2 ELF3 GCM2 TFAP4 CTCFL KLF14 TFEC KLF16 ZNF740 KLF9 NFKB1 E2F1 MAFG SNAI2 ID4

Column: ns-JN-RM-1634-20-s02.xlsx-Fig_3-5-Unnamed_13
Genes (178): ALX3 NKX3-2 ESX1 SOX9 LIN54 TBP PAX4 TBX21 NFATC1 TCF7L2 CUX1 HOXB13 MEF2C FOSL2 HOXA10 HOXA13 PBX1 LBX1 GATA5 PROP1 HNF1A OTX2 GATA2 GATA6 PHOX2A STAT1 VSX2 CDX2 MNX1 CDX1 SPIC LHX9 TBX15 POU4F3 JDP2 SHOX STAT3 TBX4 PBX2 TBXT HOXD13 FOS POU1F1 LMX1B NFATC3 POU5F1 POU2F2 TEAD4 NKX6-2 HMBOX1 TBX1 HESX1 JUNB VDR PRDM1 HOXA5 LEF1 POU3F3 HOXA2 HOXC13 BARX1 HNF1B GATA3 HOXD11 EVX1 POU2F1 POU6F1 PDX1 HOXB2 TGIF1 NOTO DUX4 OTX1 GSC MSX1 FOSL1 ONECUT3 CUX2 HOXB3 VAX2 FOXC2 CEBPA SOX21 MEOX1 LMX1A GSC2 TP63 LHX2 ISL2 DUXA IRF7 POU4F1 HOXC10 GSX1 FOXB1 OLIG2 CEBPE SOX15 EOMES SRY POU4F2 TBR1 GSX2 MGA VENTX NFIL3 PRRX1 SOX13 SIX1 HOXC12 LHX6 BSX MIXL1 HOXD12 TBX2 RAX MEOX2 NFATC2 TBX5 RAX2 NFE2 BARHL2 UNCX TEAD3 LBX2 TBX20 FOXH1 DBP TEAD1 DLX6 ONECUT2 POU3F1 GBX2 ONECUT1 SCRT2 CEBPG NKX6-1 HOXC11 POU3F2 SCRT1 EVX2 PAX7 SPI1 EMX2 MEIS3 FOXC1 MEF2A NFAT5 POU3F4 DMRT3 JUND EN1 PITX3 MEIS2 VAX1 VSX1 HLTF CEBPD PAX3 TCF7L1 IRF1 TBX19 GRHL1 ZNF384 MEIS1 TEF HLF ISX MSX2 SOX4 GBX1 POU5F1B POU6F2 SIX2 CEBPB SOX10 ZNF24 EMX1

Column: ns-JN-RM-1634-20-s02.xlsx-Fig_3-5-Unnamed_17
Genes (179): VDR OLIG3 POU4F3 TEAD3 HOXB2 GATA6 CUX1 RARA MEF2A TBX20 DBP NFIL3 NR4A2 CEBPB FOXF2 HOXB3 POU3F3 TEF FOXO6 TBX2 HOXD13 PHOX2A HLF HESX1 ONECUT1 NOTO GSC2 NR4A1 SPIB MSX2 OTX2 LMX1A ONECUT3 POU3F1 NKX3-2 EN2 DUX4 PROP1 POU5F1B POU6F2 PAX7 VENTX PDX1 HOXA2 EMX1 NFATC1 DMRT3 POU4F2 EVX2 TEAD4 POU6F1 TBP VSX1 ISL2 TBX1 LBX1 PRDM1 GSC SHOX FOXI1 NKX2-8 HOXA13 RORC NRL PAX3 LIN54 MAFF GATA2 MNX1 MEF2D DUXA NFATC3 HOXB13 VSX2 LHX6 POU3F4 LBX2 BHLHE22 ALX3 NFAT5 FOXD1 ZEB1 CDX2 TEAD1 TCF3 LHX2 LMX1B FOXO4 RAX BSX EMX2 BHLHE23 HLTF POU1F1 EOMES EN1 HOXD11 BARX1 HNF1B NKX6-1 SNAI2 MEOX1 TBX5 SIX1 NKX6-2 NFATC2 GBX2 FOXA1 FOXD2 FOXC1 FOXL1 HOXC11 RORB POU2F2 HNF1A HOXA10 ISX SRF RAX2 MAFK CEBPD NKX2-3 HOXD12 PRRX1 TBX21 BARHL2 FOXP2 OLIG2 NR2F1 SIX2 ONECUT2 POU5F1 HOXA5 FOXB1 POU4F1 HOXC10 GATA5 ID4 EVX1 LHX9 PBX1 FOXP3 CEBPA MEOX2 ZNF384 ESRRB FOXC2 GMEB2 FOXP1 CUX2 MAFG ESX1 MSX1 NR2F2 TBR1 NR1H4 GBX1 VAX2 CDX1 PAX4 HOXC13 TCF4 GSX2 MEF2B MIXL1 UNCX MEF2C POU2F1 OLIG1 CEBPE VAX1 POU3F2 TBX4 GSX1 FOXG1 GATA3 RORA DLX6 FOXK2

Column: ns-JN-RM-1634-20-s02.xlsx-Fig_3-5-Unnamed_21
Genes (136): HINFP ATF7 SCRT2 HNF4G GCM2 ELK1 YY1 INSM1 ETV2 GLI2 RBPJ KLF4 ERF ZIC3 REL ETV4 SPDEF ETV6 SRY FEV RFX4 NFE2 HIC2 RREB1 CTCF ETV3 ERG ZNF354C FOSL2 NFKB2 RUNX1 RELB XBP1 EGR3 GLIS3 SPI1 EGR4 MYB KLF13 TFCP2 NEUROD1 MYF6 GCM1 ZNF143 SP8 ZBTB18 HEY1 RFX5 E2F4 E2F6 GLIS2 ZNF740 MNT PLAG1 MYCN FOS MAX HEY2 SOX21 SOX13 YY2 EBF1 RFX2 GRHL2 MSC SOX10 ETS1 JUN CTCFL THAP1 MZF1 MEIS2 EGR1 RXRG E2F1 ZIC1 MEIS1 JUND CENPB ASCL1 NFIC JUNB TFAP4 ZIC4 ZBTB7B USF2 ZBTB7C FOSL1 ELF5 NRF1 CREB1 SP2 NHLH1 RFX3 TFAP2A ELF1 EGR2 KLF5 EHF TFAP2B TFAP2C ELF3 SOX15 KLF16 NR2C2 ETV5 ZNF263 SCRT1 ELK4 PAX5 JDP2 NFIX ZBTB33 CREB3L1 MYC MXI1 ZBTB7A CREB3 SP3 RUNX3 NFIA KLF9 SP4 ELK3 SOX9 RELA ETV1 SP1 TFDP1 ELF4 RUNX2 TFE3 PBX3 FLI1 KLF14 HIF1A
